Paper: PMC9629806 (part 2 of 2)
Gene lists read by software from the paper's tables and supplementary files (Rummagene). Names were converted to human gene symbols, whatever the organism studied; row order is not kept.

Column: oncotarget-13-28302-s007.xlsx-CC_Genes-Unnamed_480
Genes (11): OR5A2, PHF10, RD3L, DNAAF11, RAB43, N4BP2, PINX1, NQO2, NDST2, OPRPN, OR9A4

Column: oncotarget-13-28302-s007.xlsx-CC_Genes-Unnamed_481
Genes (8): RAB4A, OR6A2, NR2F1, NACA, LRRC8D, PPIA, PIP, PHGDH

Column: oncotarget-13-28302-s007.xlsx-CC_Genes-Unnamed_482
Genes (9): PPID, OTOG, ODAM, LRRTM2, RABEP1, OR56B2, PITPNC1, NAGLU, NEK8

Column: oncotarget-13-28302-s007.xlsx-CC_Genes-Unnamed_483
Genes (10): NAT14, PPM1G, OTOL1, PIMREG, NKPD1, RABEP2, TRIML2, PLAC8, OLFM1, OR7D4

Column: oncotarget-13-28302-s007.xlsx-CC_Genes-Unnamed_485
Genes (8): PPP1R3B, RANBP9, MAD2L2, PNRC2, PAGE5, OR8H2, PADI6, NCOA4

Column: oncotarget-13-28302-s007.xlsx-CC_Genes-Unnamed_486
Genes (10): PADI2, POM121, NDST3, USP17L13, MAP4K4, PRAG1, OR10C1, PCF11, PPP1R21, PAIP2

Column: oncotarget-13-28302-s007.xlsx-CC_Genes-Unnamed_487
Genes (9): MEGF11, PRAME, PAX2, PPP2R3B, RAP2B, PON1, PCNX2, OR13C8, PAFAH1B2

Column: oncotarget-13-28302-s007.xlsx-CC_Genes-Unnamed_488
Genes (10): PALM2AKAP2, PAX4, PEF1, MID1, NEB, OR2B3, NPPA, RBBP8NL, POR, PPP2R5C

Column: oncotarget-13-28302-s007.xlsx-CC_Genes-Unnamed_490
Genes (8): NR0B2, PHB2, PRKACB, RBM27, NELL2, OR2K2, PRKAR1B, PCDHA11

Column: oncotarget-13-28302-s007.xlsx-CC_Genes-Unnamed_491
Genes (8): PCDH15, NKRF, MPC1, OR52I2, PPM1J, PRMT9, PHC3, PCDHA12

Column: oncotarget-13-28302-s007.xlsx-CC_Genes-Unnamed_492
Genes (10): RBMXL1, NME7, PROS1, PHLDA3, PCDHA13, NUP133, MPO, OR52N5, PRPS2, PPM1K

Column: oncotarget-13-28302-s007.xlsx-CC_Genes-Unnamed_494
Genes (9): PKP3, PRR36, PCDHA5, PDZD9, NOP53, PPP3CC, MRGPRE, REPS1, PSD3

Column: oncotarget-13-28302-s007.xlsx-CC_Genes-Unnamed_496
Genes (9): PI4K2A, PLRG1, PRM3, PCDHA7, OR7E24, PTER, NOP58, PSPN, RGL2

Column: oncotarget-13-28302-s007.xlsx-CC_Genes-Unnamed_498
Genes (10): PMS2, PLAC8L1, PCDHA9, OSTM1, MYADML2, PRR36, OR9A2, PTX4, PYCR3, NPBWR2

Column: oncotarget-13-28302-s007.xlsx-CC_Genes-Unnamed_499
Genes (10): PCDHAC1, OTUD6B, MYBPC2, OXT, RHEB, NRBP2, PUS7, PNLIP, PLEKHM3, PRR7

Column: oncotarget-13-28302-s007.xlsx-CC_Genes-Unnamed_500
Genes (10): P2RX1, PRSS23, PNP, PADI1, PCDHB1, RHPN1, PLPP7, NRP1, RAB6B, R3HCC1L

Column: oncotarget-13-28302-s007.xlsx-CC_Genes-Unnamed_501
Genes (11): MYH13, PLVAP, P2RY14, RAB36, PSMA1, PADI3, PNPLA7, NUDT17, RIOK2, PCDHGA4, RANBP1

Column: oncotarget-13-28302-s007.xlsx-CC_Genes-Unnamed_502
Genes (9): NUDT6, PTHLH, POLDIP3, RASGEF1A, MYH2, RAB3B, P4HA1, PATZ1, PDE11A

Column: oncotarget-13-28302-s007.xlsx-CC_Genes-Unnamed_503
Genes (8): PRDX3, MYH9, PAFAH1B2, PDIA3, RNF115, RBM17, NUDT7, PBX4

Column: oncotarget-13-28302-s007.xlsx-CC_Genes-Unnamed_504
Genes (8): RCL1, PAPPA2, RAD50, PDZD9, PRDX5, PCDHGC3, POTED, RNF138

Column: oncotarget-13-28302-s007.xlsx-CC_Genes-Unnamed_505
Genes (8): REXO4, NXPH2, RNF145, PREP, POU6F2, RAD51, PER3, PTPN9

Column: oncotarget-13-28302-s007.xlsx-CC_Genes-Unnamed_506
Genes (9): PCDH15, RGMB, PTPRZ1, NDUFB4, OAF, RAD54B, PRMT5, RNF208, PEX6

Column: oncotarget-13-28302-s007.xlsx-CC_Genes-Unnamed_507
Genes (9): NDUFB5, RALGAPA1, RNF214, RHBDD2, PCDHA12, PROSER2, PWWP2B, OPA1, PFKM

Column: oncotarget-13-28302-s007.xlsx-CC_Genes-Unnamed_508
Genes (8): OR10K1, NETO1, PXYLP1, PCDHGC3, PVR, RANBP2, RNF215, RHEBL1

Column: oncotarget-13-28302-s007.xlsx-CC_Genes-Unnamed_509
Genes (10): RNPEPL1, PRAC1, RAPGEF6, NEU2, QDPR, QRSL1, OR1J2, POM121L12, PDCD5, RHOBTB2

Column: oncotarget-13-28302-s007.xlsx-CC_Genes-Unnamed_510
Genes (9): PDE9A, OR1N1, RHOF, PHF8, RASGRP3, RAB4B, NF2, POM121L2, RAB11A

Column: oncotarget-13-28302-s007.xlsx-CC_Genes-Unnamed_511
Genes (8): RAB3A, RAD9B, RASL10A, OR2T1, PDGFD, RINT1, PROP1, POTEJ

Column: oncotarget-13-28302-s007.xlsx-CC_Genes-Unnamed_512
Genes (8): NID2, RAB40B, RIT1, RBBP6, PHRF1, PRR22, PDK3, OR2Y1

Column: oncotarget-13-28302-s007.xlsx-CC_Genes-Unnamed_518
Genes (10): PRDM14, RCN2, ORC2, RCBTB2, NUP35, PKIG, PURB, RGS9, PLEKHA7, MOB3C

Column: oncotarget-13-28302-s007.xlsx-CC_Genes-Unnamed_520
Genes (8): OXCT1, PLPP6, RFXAP, PYROXD1, RHD, PLEKHM3, PRR27, OBSL1

Column: oncotarget-13-28302-s007.xlsx-CC_Genes-Unnamed_535
Genes (8): RUNDC1, PMPCB, RSPH9, PREP, PRR15, NINJ2, RFPL4B, OR5W2

Column: oncotarget-13-28302-s007.xlsx-CC_Genes-Unnamed_536
Genes (8): RSRC1, RPA2, NLRP2B, PNCK, RWDD1, RFT1, OR6C76, PRIMA1

Column: oncotarget-13-28302-s007.xlsx-CC_Genes-Unnamed_543
Genes (8): SLC66A2, RAB19, SEM1, SCNN1G, SEBOX, RNASE10, PTGS1, NUAK2

Column: oncotarget-13-28302-s007.xlsx-CC_Genes-Unnamed_547
Genes (8): SENP6, RAMP2, SERPINA3, PSEN2, OR2W1, ROS1, RAI2, RPF2

Column: oncotarget-13-28302-s007.xlsx-CC_Genes-Unnamed_550
Genes (10): PTPN4, SLC17A8, SLC16A14, RASA4, SH2D3A, RPS6KA1, MNMIP1, RASSF3, RPL26L1, OR5P3

Column: oncotarget-13-28302-s007.xlsx-CC_Genes-Unnamed_552
Genes (9): RASSF2, SLC3A2, RBM25, PLCXD3, R3HCC1L, SHISA3, RSAD2, RRAGC, SIDT1

Column: oncotarget-13-28302-s007.xlsx-CC_Genes-Unnamed_553
Genes (8): RRBP1, SLC4A1AP, SHOX, SLAIN2, RBM4, RTL6, RASSF3, PLPP4

Column: oncotarget-13-28302-s007.xlsx-CC_Genes-Unnamed_556
Genes (10): S100Z, RPS6KA1, REEP1, PARD3, SLC22A2, SMC2, SLC25A32, SAP18, RCAN2, POLR2B

Column: oncotarget-13-28302-s007.xlsx-CC_Genes-Unnamed_557
Genes (9): RDH8, POLR2J3, SCAF11, SLC29A2, RFK, PARP1, SCAMP2, SMIM30, RBM3

Column: oncotarget-13-28302-s007.xlsx-CC_Genes-Unnamed_558
Genes (10): RBM45, PCCA, RRP15, POU5F2, SLC2A2, REEP3, RGL4, SCNN1B, SMKR1, SCAMP4

Column: oncotarget-13-28302-s007.xlsx-CC_Genes-Unnamed_560
Genes (8): PCDHA2, S100A11, SLC38A11, SLC36A4, SCAPER, RLN1, SCO2, PPBP

Column: oncotarget-13-28302-s007.xlsx-CC_Genes-Unnamed_577
Genes (8): RPS6KC1, SLC17A8, SLC39A5, SLC26A11, RSPH10B, RASD2, SNX16, SMR3A

Column: oncotarget-13-28302-s007.xlsx-CC_Genes-Unnamed_579
Genes (9): SLC4A3, PRM3, RFX8, SLC35E4, SLC25A53, STON1, SNRPA1, SNX33, SNRPE

Column: oncotarget-13-28302-s007.xlsx-CC_Genes-Unnamed_581
Genes (8): SMARCA2, SLC2A14, SOX7, PSMF1, RSPH1, SNRPN, SCAPER, SLC3A1

Column: oncotarget-13-28302-s007.xlsx-CC_Genes-Unnamed_583
Genes (9): SMARCE1, SLFN5, RAB33A, SLC7A11, SP6, SP4, SPAG6, SEMA3B, SYT4

Column: oncotarget-13-28302-s007.xlsx-CC_Genes-Unnamed_584
Genes (8): SPAAR, SPANXB1, SMAD6, SLC7A13, RTL3, SPG11, RAB35, TBATA

Column: oncotarget-13-28302-s007.xlsx-CC_Genes-Unnamed_585
Genes (8): ZFP57, NHERF2, SPANXC, RAB39B, SPATA32, SERPINC1, SPRTN, SMC5

Column: oncotarget-13-28302-s007.xlsx-CC_Genes-Unnamed_586
Genes (8): SPG7, SF3A3, SAMD12, SPATA6, SMCO4, ZNF513, RAD21, SMCHD1

Column: oncotarget-13-28302-s007.xlsx-CC_Genes-Unnamed_588
Genes (9): SDCBP, SIAH3, SPRR2B, SRGAP2B, RANBP1, SMN1, SLITRK2, RPS4Y2, ST3GAL5

Column: oncotarget-13-28302-s007.xlsx-CC_Genes-Unnamed_589
Genes (8): SUMF2, RPS6KL1, RARRES1, ZNF726, SNRNP40, PIP4P2, SIPA1L1, SRP72

Column: oncotarget-13-28302-s007.xlsx-CC_Genes-Unnamed_590
Genes (8): SEC24D, SLC13A1, TBCK, SORD, SPRR2D, SRP9, SOCS7, RASEF

Column: oncotarget-13-28302-s007.xlsx-CC_Genes-Unnamed_591
Genes (9): SOWAHB, RASGRP3, TBL2, SRR, SOX4, RPL11, TNP1, SEC31A, SPRR2E

Column: oncotarget-13-28302-s007.xlsx-CC_Genes-Unnamed_592
Genes (10): RPUSD4, SRSF4, TOPAZ1, SELENOK, SPRR2F, RFC1, SOX4, TCP11, SLC25A31, SPATA17

Column: oncotarget-13-28302-s007.xlsx-CC_Genes-Unnamed_593
Genes (9): SRP68, SP100, RSPH3, TEAD3, SNRPF, SRSF6, RGS12, SELENOW, SPATA33

Column: oncotarget-13-28302-s007.xlsx-CC_Genes-Unnamed_594
Genes (9): RHOF, SNTB1, SPTY2D1, SLC36A2, TRAPPC10, SP110, RPL27A, THBD, RTN1

Column: oncotarget-13-28302-s007.xlsx-CC_Genes-Unnamed_595
Genes (7): STAG1, SOCS1, THOC3, STAU1, SLC38A3, RUNX1T1, SPANXD

Column: oncotarget-13-28302-s007.xlsx-CC_Genes-Unnamed_596
Genes (8): STATH, SORT1, STARD10, STIM2, SERPINI1, SLC4A3, SPATC1L, THSD4

Column: oncotarget-13-28302-s007.xlsx-CC_Genes-Unnamed_597
Genes (11): SPATS2, STK17B, TRPC7, TLX3, RPL6, S100A2, SLC6A18, STC2, SERTM1, STK11IP, SPATA19

Column: oncotarget-13-28302-s007.xlsx-CC_Genes-Unnamed_598
Genes (8): RPL7, S1PR2, TTC5, STKLD1, SPIB, SPDYE2B, STK3, STMN1

Column: oncotarget-13-28302-s007.xlsx-CC_Genes-Unnamed_599
Genes (9): TMA16, SMCO1, SALL2, STRN, SETSIP, SRPK1, STX18, SPICE1, STRN3

Column: oncotarget-13-28302-s007.xlsx-CC_Genes-Unnamed_600
Genes (7): TMEM171, SFI1, SBK2, RPRM, STX19, SPIDR, SUFU

Column: oncotarget-13-28302-s007.xlsx-CC_Genes-Unnamed_601
Genes (8): SRRM4, TMEM214, SUCLA2, SUFU, SGCG, SULT1A2, SBSPON, SPIN2B

Column: oncotarget-13-28302-s007.xlsx-CC_Genes-Unnamed_603
Genes (7): SUCLG1, STARD6, SWAP70, SPIRE2, SDR16C5, SH3BGRL, TMEM218

Column: oncotarget-13-28302-s007.xlsx-CC_Genes-Unnamed_605
Genes (9): SUPT5H, SIGIRR, SYK, RRN3, WHR1, TNKS, SREK1IP1, SH3RF2, SYCE2

Column: oncotarget-13-28302-s007.xlsx-CC_Genes-Unnamed_606
Genes (11): SNTB1, UTS2B, SYNCRIP, SSBP4, RSF1, SIAE, TPBGL, SIK1, SYTL3, STN1, TAS2R14

Column: oncotarget-13-28302-s007.xlsx-CC_Genes-Unnamed_607
Genes (10): ST8SIA5, SYNE4, SLC17A8, RSL1D1, TAOK3, SLC15A2, STX5, TPRG1, VSX1, TAS2R19

Column: oncotarget-13-28302-s007.xlsx-CC_Genes-Unnamed_608
Genes (9): STK17A, TARDBP, TAS2R46, SLC16A8, TAB1, SLC1A7, WFDC8, RTTN, TRABD2B

Column: oncotarget-13-28302-s007.xlsx-CC_Genes-Unnamed_609
Genes (8): STK4, SUPV3L1, TBL1X, RNF212B, WIPI1, TAC4, TBC1D16, SAP25

Column: oncotarget-13-28302-s007.xlsx-CC_Genes-Unnamed_610
Genes (11): AFG2A, STOX2, RNF41, RPL10A, SAXO1, SLC2A1, TGFA, SYNCRIP, SLC25A10, TAF7, TRIM7

Column: oncotarget-13-28302-s007.xlsx-CC_Genes-Unnamed_611
Genes (11): SLC44A2, TGIF2LY, SZRD1, YIPF7, TBCB, SPHKAP, SUN1, TRIM73, SLC25A30, SCAF11, TAF9B

Column: oncotarget-13-28302-s007.xlsx-CC_Genes-Unnamed_612
Genes (8): DYNLT2B, TACR3, SPTY2D1, SUSD4, TGM1, SLC47A2, TRMT13, TAOK2

Column: oncotarget-13-28302-s007.xlsx-CC_Genes-Unnamed_613
Genes (9): TBC1D20, THNSL2, TDRD3, TBCA, SYT17, SLC52A1, SPZ1, SCRN3, TRPV3

Column: oncotarget-13-28302-s007.xlsx-CC_Genes-Unnamed_614
Genes (8): SLC5A12, SLC9B2, SSX1, TEC, IFT56, TAGAP, TIAM2, TCERG1

Column: oncotarget-13-28302-s007.xlsx-CC_Genes-Unnamed_615
Genes (8): SLC7A11, TBCEL, SEC22C, SSX5, TECTB, TUBA8, TIMM17A, SLTM

Column: oncotarget-13-28302-s007.xlsx-CC_Genes-Unnamed_616
Genes (7): TECRL, TMEM183A, SMAD1, TUBB8B, TEKT2, TCTA, SEMA3D

Column: oncotarget-13-28302-s007.xlsx-CC_Genes-Unnamed_617
Genes (7): SNAPC4, SLC8A1, TMIE, ZBED8, THOC7, TECTB, TEKT4

Column: oncotarget-13-28302-s007.xlsx-CC_Genes-Unnamed_618
Genes (7): POLR1F, SLC9A7, TIAL1, TERB1, TEX44, STX18, TMPRSS11E

Column: oncotarget-13-28302-s007.xlsx-CC_Genes-Unnamed_619
Genes (10): STX5, SERF1B, SAXO5, TIAM1, SLIT3, ZDHHC22, TNFAIP1, TXNDC2, THAP10, THAP11

Column: oncotarget-13-28302-s007.xlsx-CC_Genes-Unnamed_620
Genes (10): THAP2, TNFRSF10A, TIGD6, TYW5, UQCC5, SERGEF, SPMAP2L, ZMYND11, TIGD1, SULT6B1

Column: oncotarget-13-28302-s007.xlsx-CC_Genes-Unnamed_621
Genes (7): TIGD4, SMOC2, THEM4, TINF2, TNRC6C, UBE3A, ZMYND12

Column: oncotarget-13-28302-s007.xlsx-CC_Genes-Unnamed_622
Genes (9): SMTN, TIMM9, TLL1, SUN5, SF3B1, TM2D1, UBR1, SNX2, TIMM10B

Column: oncotarget-13-28302-s007.xlsx-CC_Genes-Unnamed_623
Genes (11): UBR4, SPAG1, TKFC, TMEM132E, TLX2, SYK, TLK1, TRIB3, SHB, ZNF576, SMYD2

Column: oncotarget-13-28302-s007.xlsx-CC_Genes-Unnamed_624
Genes (9): TSPO, SYNGR4, SIRT2, LHFPL7, TMCC3, UBXN10, TLK2, SPAG4, TM4SF20

Column: oncotarget-13-28302-s007.xlsx-CC_Genes-Unnamed_625
Genes (8): TMED3, UFD1, TMC4, TAOK3, SLAIN1, TMEM37, SPATA32, STIMATE

Column: oncotarget-13-28302-s007.xlsx-CC_Genes-Unnamed_626
Genes (8): TNFSF12, ZP2, SLC25A27, SPDYE12, TMEM131, TMEM184A, TARM1, TMEM120A

Column: oncotarget-13-28302-s007.xlsx-CC_Genes-Unnamed_627
Genes (8): TUBA1C, TMEM132A, SLC26A6, CATSPERH, TMEM131L, TPGS1, UPF2, SPDYE16

Column: oncotarget-13-28302-s007.xlsx-CC_Genes-Unnamed_628
Genes (10): TRIAP1, UPK1B, SPDYE18, TMEM150A, TMEM74B, SLC5A12, RUBCNL, SOD3, TUBAL3, TMEM156

Column: oncotarget-13-28302-s007.xlsx-CC_Genes-Unnamed_629
Genes (9): PACC1, SPOUT1, S100Z, TMEM79, TMEM165, SPPL2A, TXNDC17, SLC5A8, USP17L1

Column: oncotarget-13-28302-s007.xlsx-CC_Genes-Unnamed_630
Genes (8): SLC9A3, TBX22, PGAP6, TXNIP, TMEM169, SRPK1, UTP3, TMEM263

Column: oncotarget-13-28302-s007.xlsx-CC_Genes-Unnamed_631
Genes (8): TMEM184A, TEX50, SRSF11, TPR, TRPC7, UBB, TMPRSS15, VN1R1

Column: oncotarget-13-28302-s007.xlsx-CC_Genes-Unnamed_632
Genes (8): UBE2Z, VPS39, TIPE3, STPG3, TRADD, SMARCA1, SCARF2, TMEM204

Column: oncotarget-13-28302-s007.xlsx-CC_Genes-Unnamed_633
Genes (8): SDHAF3, SMG1, STARD6, TRAFD1, TSNAX, TNFRSF10C, UQCR10, TMEM205

Column: oncotarget-13-28302-s007.xlsx-CC_Genes-Unnamed_634
Genes (9): STT3A, TST, SMIM29, UQCRC2, SEC14L2, TGM6, TNFSF8, WDR53, TMEM37

Column: oncotarget-13-28302-s007.xlsx-CC_Genes-Unnamed_635
Genes (8): TINF2, SMPD1, TMEM97, TRIM17, CCN6, TTC17, TOMM34, UQCRH

Column: oncotarget-13-28302-s007.xlsx-CC_Genes-Unnamed_636
Genes (9): TCAF2, USP39, XK, SMR3B, TOPORS, SH3PXD2B, TM4SF20, TMPRSS2, SUN3

Column: oncotarget-13-28302-s007.xlsx-CC_Genes-Unnamed_640
Genes (8): ZAR1, UBE2K, SLC6A20, TRIM48, TRAF3, TRIP12, UBLCP1, TBPL2

Column: oncotarget-13-28302-s007.xlsx-CC_Genes-Unnamed_641
Genes (9): VSNL1, TJP3, TSPYL6, TBX20, UBP1, SMPD1, TRIM49B, UCN3, SPACA9

Column: oncotarget-13-28302-s007.xlsx-CC_Genes-Unnamed_642
Genes (8): TCEA2, UFM1, ZC3H8, WDR77, TRIM49C, UCHL5, TSR2, SMPD3

Column: oncotarget-13-28302-s007.xlsx-CC_Genes-Unnamed_643
Genes (7): XPO4, TUBB, SPINK14, ZC3HAV1, UNC13D, TMC5, SMR3B

Column: oncotarget-13-28302-s007.xlsx-CC_Genes-Unnamed_644
Genes (8): TRIM51G, ZFAND2A, UPK3B, SPTSSA, UPF2, YARS1, TMCO4, TUBB8

Column: oncotarget-13-28302-s007.xlsx-CC_Genes-Unnamed_645
Genes (7): YPEL2, UQCC3, TERB1, SRP54, TMEM163, UQCC1, ZFP28

Column: oncotarget-13-28302-s007.xlsx-CC_Genes-Unnamed_646
Genes (8): ZFP82, TGIF2LY, UQCRH, SRSF2, YTHDF2, TMEM167A, URGCP, TRIM67

Column: oncotarget-13-28302-s007.xlsx-CC_Genes-Unnamed_647
Genes (10): SOX11, THAP11, UQCRHL, SRSF8, TRIT1, RPS6KA1, VAMP4, ZMAT5, ZFP14, TUBGCP4

Column: oncotarget-13-28302-s007.xlsx-CC_Genes-Unnamed_648
Genes (11): TSPY3, ZFP90, SSB, VAPA, USH1C, RUNX3, SPARC, THEM4, TYRO3, TMEM218, ZNF10

Column: oncotarget-13-28302-s007.xlsx-CC_Genes-Unnamed_649
Genes (8): VIP, THY1, SST, TUBA3E, ZNF135, VAC14, ST13, CATSPERH

Column: oncotarget-13-28302-s007.xlsx-CC_Genes-Unnamed_650
Genes (8): VPS18, ST3GAL1, SALL4, PIP4P2, TIMM23B, ZNF138, ZNF154, UBE2H

Column: oncotarget-13-28302-s007.xlsx-CC_Genes-Unnamed_651
Genes (9): TIMP3, ZNF175, VRK3, TMSB4X, ZNF181, DENND2B, VSIG10L, UBE2J1, ST7

Column: oncotarget-13-28302-s007.xlsx-CC_Genes-Unnamed_652
Genes (8): UBR2, SEL1L3, WAC, TLR9, ST8SIA3, ZNF211, TNK1, ZNF189

Column: oncotarget-13-28302-s007.xlsx-CC_Genes-Unnamed_653
Genes (10): UHRF2, STMN3, TNNT3, SERTAD4, ZNF22, TMEM108, WHR1, TCEAL9, WIF1, ZNF248

Column: oncotarget-13-28302-s007.xlsx-CC_Genes-Unnamed_654
Genes (10): STK26, WTAP, TMEM119, UNC119B, ZNF221, CRIPTO, ZNF25, TNPO1, SH2D2A, WDR59

Column: oncotarget-13-28302-s007.xlsx-CC_Genes-Unnamed_655
Genes (8): SUDS3, ZNF253, WWP1, UNC45A, TRA2A, TMEM132E, SH3BGRL3, ZNF222

Column: oncotarget-13-28302-s007.xlsx-CC_Genes-Unnamed_656
Genes (8): TWNK, TRAPPC5, TFIP11, ZNF256, YTHDC2, TMEM150C, UNG, SH3TC2

Column: oncotarget-13-28302-s007.xlsx-CC_Genes-Unnamed_657
Genes (8): XKR8, USP15, TMEM181, SHANK2, ZNF280A, TXNRD3, TRH, ZNF302

Column: oncotarget-13-28302-s007.xlsx-CC_Genes-Unnamed_658
Genes (7): SYF2, THY1, ZNF280B, XRN2, TRIM22, TRIM23, TMEM212

Column: oncotarget-13-28302-s007.xlsx-CC_Genes-Unnamed_659
Genes (9): TRIM24, TMEM218, RO60, USP34, TIMP2, ZNF383, SYN3, SHISA8, ZNF304

Column: oncotarget-13-28302-s007.xlsx-CC_Genes-Unnamed_660
Genes (7): USP37, TLL2, TRPM5, ZNF329, UBE2NL, ZBTB44, ZNF529

Column: oncotarget-13-28302-s007.xlsx-CC_Genes-Unnamed_661
Genes (11): SLBP, TMEM80, VCPKMT, TST, ZNF540, TTF2, ZNF331, ZCCHC17, UMOD, TM4SF4, SYT1

Column: oncotarget-13-28302-s007.xlsx-CC_Genes-Unnamed_662
Genes (7): UNC119B, TBC1D22A, TTC23L, ZBTB18, ZNF334, ZFP57, ZNF546

Column: oncotarget-13-28302-s007.xlsx-CC_Genes-Unnamed_663
Genes (11): TTLL11, UPF3A, ZNF665, TMEM165, ZNF382, SLC1A4, VPS13D, TBK1, ZBTB44, ZHX1, TMPRSS13

Column: oncotarget-13-28302-s007.xlsx-CC_Genes-Unnamed_665
Genes (8): ZNF416, TNS1, ZNF782, VPS37D, TYW1, ZCCHC9, TCF20, USP17L10

Column: oncotarget-13-28302-s007.xlsx-CC_Genes-Unnamed_666
Genes (10): UTP4, ZPLD1, TMPRSS13, ZNF419, SLC39A8, ZFPM1, ZNF146, VSTM2L, TNXB, TDRD6

Column: oncotarget-13-28302-s007.xlsx-CC_Genes-Unnamed_667
Genes (11): UBN1, ZHX1, TMX2, TP53INP2, ZNF275, VPS13D, TERF2IP, SMIM3, VWA1, ZNF442, ZPR1

Column: oncotarget-13-28302-s007.xlsx-CC_Genes-Unnamed_668
Genes (10): TP63, SMNDC1, TEX2, ZNF169, ZNF300, ZNF470, UBXN1, UBQLN1, WASHC1, TNFSF9

Column: oncotarget-13-28302-s007.xlsx-CC_Genes-Unnamed_669
Genes (8): SNAP29, TNNT2, ZNF471, WDR87, WDR26, ZNF264, SPMIP11, TPI1

Column: oncotarget-13-28302-s007.xlsx-CC_Genes-Unnamed_670
Genes (7): ZNF324, WDR54, UGT3A2, XAGE3, UCP3, ZNF467, ZNF528

Column: oncotarget-13-28302-s007.xlsx-CC_Genes-Unnamed_671
Genes (8): UGT1A8, UNC80, ZNF326, ZNF529, WDR7, ZNF575, XAGE5, TFCP2

Column: oncotarget-13-28302-s007.xlsx-CC_Genes-Unnamed_672
Genes (7): THBS3, TRIL, ZNF394, UPF1, UGT2B15, ZNF530, ZNF579

Column: oncotarget-13-28302-s007.xlsx-CC_Genes-Unnamed_673
Genes (8): ZNF48, USP24, WFDC2, UPF3A, TRIM43B, ZNF679, ZNF547, THG1L

Column: oncotarget-13-28302-s007.xlsx-CC_Genes-Unnamed_674
Genes (7): THOC2, USP46, ZNF830, ZNF490, ZBBX, ZNF548, TRIM63

Column: oncotarget-13-28302-s007.xlsx-CC_Genes-Unnamed_675
Genes (9): ZNF503, ZNF837, USP48, TREML2, ZNF549, THUMPD1, TRMT13, ZBBX, ZCCHC12

Column: oncotarget-13-28302-s007.xlsx-CC_Genes-Unnamed_676
Genes (9): TMEM115, VDR, ZCCHC2, ZNF551, ZBTB1, ZSCAN22, USP35, TRMU, TRIM10

Column: oncotarget-13-28302-s007.xlsx-CC_Genes-Unnamed_677
Genes (7): TRPC7, VPS41, ZDHHC16, TRIM50, TMEM229B, ZNF512B, ZBTB38

Column: oncotarget-13-28302-s007.xlsx-CC_Genes-Unnamed_678
Genes (7): ZNF543, ZDHHC19, TRPM8, ZNF568, VSIG8, TMEM243, ZBTB45

Column: oncotarget-13-28302-s007.xlsx-CC_Genes-Unnamed_679
Genes (8): ZNF577, ZFP64, ZNF574, WASHC2C, TSR1, TMEM26, ZCCHC2, VSIG4

Column: oncotarget-13-28302-s007.xlsx-CC_Genes-Unnamed_680
Genes (8): TUT7, ZMAT4, VWA2, TTC17, ZNF646, TTLL8, WDR33, ZNF582

Column: oncotarget-13-28302-s007.xlsx-CC_Genes-Unnamed_681
Genes (8): ZCCHC7, TXNDC8, SKIC8, ZNF672, ZNF583, MACO1, TWIST1, ZMPSTE24

Column: oncotarget-13-28302-s007.xlsx-CC_Genes-Unnamed_682
Genes (8): TMEM86A, UFM1, WDR83, WDR27, ZCWPW1, ZNF610, TXNL4A, ZNF688

Column: oncotarget-13-28302-s007.xlsx-CC_Genes-Unnamed_683
Genes (7): ZFP64, WDR35, WFIKKN1, ZNF692, ZNF671, UPF2, TMEM87B

Column: oncotarget-13-28302-s007.xlsx-CC_Genes-Unnamed_684
Genes (9): ZFYVE19, ZNF479, WNK2, ZNF677, UQCRH, TMEM89, UBE2D1, ZNF768, WDR38

Column: oncotarget-13-28302-s007.xlsx-CC_Genes-Unnamed_685
Genes (8): WDR49, ZNF575, ZNF141, ZNF79, TNFAIP8, ZNF772, WNT5B, UQCRHL

Column: oncotarget-13-28302-s007.xlsx-CC_Genes-Unnamed_687
Genes (6): ZNF790, ZBTB11, UMAD1, ZNF282, TNFRSF11A, WNT4

Column: oncotarget-13-28302-s007.xlsx-CC_Genes-Unnamed_688
Genes (6): ZRANB1, WNT9B, ZNF716, ZBTB24, ZNF808, USHBP1

Column: oncotarget-13-28302-s007.xlsx-CC_Genes-Unnamed_689
Genes (7): XKRX, SNW1, ZNF541, TNKS2, ZNF813, USP17L23, ZNF723

Column: oncotarget-13-28302-s007.xlsx-CC_Genes-Unnamed_690
Genes (8): ZDHHC23, USP17L5, VPS39, ZNF627, SNX15, TNRC6B, ZNF729, ZNF83

Column: oncotarget-13-28302-s007.xlsx-CC_Genes-Unnamed_691
Genes (6): ZNF880, TOP3B, ZNF716, ZFP41, VWA1, USP38

Column: oncotarget-13-28302-s007.xlsx-CC_Genes-Unnamed_692
Genes (6): WASHC2A, ZSCAN18, SOX7, ZFP62, TPD52, ZNF723

Column: oncotarget-13-28302-s007.xlsx-CC_Genes-Unnamed_693
Genes (6): SPAG17, ZFYVE27, ZNF729, ZNF735, ZNF117, ZXDC

Column: oncotarget-13-28302-s007.xlsx-CC_Genes-Unnamed_694
Genes (6): CFAP251, SPANXD, ZNF281, ZNF75D, ZNF124, TRIM36

Column: oncotarget-13-28302-s007.xlsx-CC_Genes-Unnamed_695
Genes (7): TSPAN16, CCN5, SPIN1, NOAZFP, ZNF217, ZNF764, WNT9B

Column: oncotarget-13-28302-s007.xlsx-CC_Genes-Unnamed_696
Genes (7): ZNF99, TSTD3P, SPOCK3, XKR9, ZNF98, ZNF500, ZNF219

Column: oncotarget-13-28302-s007.xlsx-CC_Genes-Unnamed_697
Genes (6): ZNF284, ZP2, SPOP, ZNF669, TUG1, ZNF99

Column: oncotarget-13-28302-s007.xlsx-CC_Genes-Unnamed_698
Genes (5): ZNF3, ZNF785, ZPBP, TXNRD2, SRCIN1

Column: oncotarget-13-28302-s007.xlsx-CC_Genes-Unnamed_701
Genes (5): STK32A, UBA5, ZIC3, ZNF366, YPEL2
